Paper: PMC12631902 (part 2 of 2)
Gene lists read by software from the paper's tables and supplementary files (Rummagene). Names were converted to human gene symbols, whatever the organism studied; row order is not kept.

Column: ADVS-12-e17148-s002.xlsx-OVSC_genes_significantly_differ-gene_id
Genes (1725): MAP2K6, MXD3, MTERF3, LOC124903372, HLA-DQB1, TSC22D2, PRPH, MEIOSIN, DRD1, LAIR1, FRY, FUBP1, CBR1, MUC2, PLA2G4C, DLL4, RBBP5, RND2, WNT5B, INCENP, GDNF, LANCL2, CLDN5, NPY1R, SLC67A1, TMEM129, CARMIL3, CLEC11A, TTC6, NECTIN4, TBC1D2, TTC9, TNXB, FKBP15, AOC3, PER3, GLIS1, GAL3ST1, BEX4, HYAL1, SELENOP, SSC5D, MFSD2A, FBXO10, SREK1IP1, WSB1, FAM111B, GRK7, SLC5A4, PLK1, STRC, COLEC10, KIF17, ZNF669, ANKRD24, PTMS, AMBP, KCNH3, CYP46A1, PCCA, PRDM8, PID1, ALPK2, CYP4F2, PARP10, ROPN1B, TSSK6, BLOC1S4, ONECUT3, MYL2, EBI3, FCGRT, EHF, CAPS, AURKC, PCED1B, ZNF180, S100A5, SERPINE1, CDK5RAP3, GAS2L3, C11orf68, CENPK, CCNB2, MYO7B, SAPCD1, HAT1, GP5, AIG1, PCDHAC1, DHRS13, ZNF324, CACNA1G, ESCO2, PIK3IP1, CDC25A, HPS6, RBAK, AK8, KSR2, NTN5, UTS2B, MSRB1, PSMC4, C1QTNF12, JAM3, CSRNP1, HMGA1, WWC3, NUBPL, SYNPO, KLHL4, HYI, ALOX5, LMF1, COL4A6, RUMY1, UBALD2, UBL4B, USP37, LRRC4B, TMPRSS13, HEY2, PLOD2, TIRAP, SPTBN4, STEAP1B, FGGY, NR2F2, CFH, CFAP100, TCEAL1, EIF4A3, DHRS2, ARHGAP29, GPM6A, TNFRSF13C, GVQW3, RIMS1, ZEB2, ZMPSTE24, ALPK1, EGR3, INHBA, RAB5IF, SELL, LOXL4, DTX1, TNFRSF6B, SLC10A5, MREG, ZNF469, PYROXD2, SDK1, PPP1R3C, SPATA46, PRDM12, ACBD7, SOCS3, RPS6KA2, CHIC1, SLC5A1, GALNT15, CYP4F12, CDC25B, CFAP91, SHC2, NODAL, ADARB1, AMY2B, HLA-DPA1, TRPV1, TDG, ALPL, GXYLT2, CIMAP3, DCST2, ZNF470, SLC44A5, WDCP, FILIP1L, UNC79, F10, CDH5, TPCN1, FBXL7, NAA60, REC8, IGSF11, PRSS12, TLL2, TPM2, LRRC8C, DCHS1, ACTA2, RAB27B, CD79B, RORC, ASIC4, RASIP1, CALY, CMYA5, C3, KCNK3, XRCC2, IL6R, APOBEC3H, LOC124903317, MGMT, DZANK1, KCNN3, ALDH3B1, ZNF283, CSF2, SEC16B, RASSF6, CREG2, VLDLR, ARPC4-TTLL3, ALG5, HAPLN2, FGF17, NPB, ALDH4A1, FBXL3, DLGAP5, SCARF2, LAMC3, OAS1, ZNF529, TP53INP2, HLF, KLRD1, ERO1A, C4B, ADAM12, EBF2, EFNB2, NIPSNAP3A, H6PD, ID1, ATRNL1, APBA1, SIK1, NT5M, KRTAP4-2, FN1, PKDCC, EPPK1, PPM1H, NUP58, GRIA4, SLC5A3, FRMD4A, PAH, ARC, LASP1NB, FNDC1, HLA-DOB, HBEGF, HLA-DQA1, CAPN6, ATP4A, KCNG2, SAMD4A, SEPTIN4, CCL5, STON1, SKA1, LGR6, TMPRSS4, EGLN1, MASTL, FRRS1L, YBX2, UNC13A, PRAF2, ZNF432, CCDC74A, CAPN12, HMOX1, RABGAP1L, APOBEC3D, CCND1, CCDC57, EXOC4, GCLC, SLCO1A2, FHAD1, ZNF41, ALDH6A1, RAPGEF2, BCAM, SLPI, RUFY4, GAMT, CNGA4, RAB15, OR10H1, LGSN, EIF5, GSTM5, FGF5, KCTD16, TMEM269, TLN2, PIGA, PGLYRP3, NGEF, G0S2, IGFN1, HS6ST3, E2F7, ITGAX, CYP4X1, CHADL, ADAMTS3, PGBD5, RAB26, FSBP, RASL11A, ZCCHC12, HTR1D, MAP4K1, SOX18, VEGFC, ZNF75A, GALNT9, ADAMTSL4, KIF26B, HRG, SCG5, SIRPA, NALCN, KCTD5, PRRT2, ABCA12, MAPK15, IFIT5, BAMBI, TMEM178A, WDR86, BMP8A, C1QL1, VMAC, GPR137C, CKAP2, TAS2R5, ACOT2, CFAP184, ENKUR, ZMYND12, HDAC9, HMMR, ASPM, RPA4, RHEBL1, LCAT, SAXO5, APOLD1, PLAC1, SPATC1L, CRYAB, PRR20G, B3GAT2, ITGA7, EPHX4, BEST1, TCERG1L, PTGIR, SESN2, NAALADL1, CNRIP1, CADPS2, PAQR8, ABCG1, TRPV2, CLIP4, SEZ6, MRPL1, IFT70A, RPAP2, TLR5, COPG2, DNAJC9, KRT38, CFAP300, IGIP, ZNF235, FOXD4, BIRC3, MAPK7, EDRF1, POFUT4, CIMAP2, TAFA3, ZNF107, RAB32, ARHGAP11A-SCG5, SYK, MARCHF1, ANK3, TUBA4A, FAM227A, DYRK1B, PHKG1, MYRIP, ZNF493, CHPF2, GSTM2, CCNF, RASSF4, PAK3, CIT, FXYD3, LARGE1, LOC124900192, YJEFN3, SULT1C2, ZNF613, PPIF, ARHGEF9, MAGIX, NTNG1, DCLRE1B, DTNA, PGBD2, SYN1, CPQ, H1-10, RHBDD3, PDZRN3, NAP1L3, DRD4, OR51B6, SAMD9L, ZNF14, RSPH1, GPC3, EDA2R, SLC15A2, APEH, SACK1D, LYPD3, ENPP2, IFNE, EXTL1, CLDN1, DNM1, SNED1, PRR15L, SRGAP2, SPRR2D, BACC1, TXNDC15, HYPK, RUNDC3A, SACK1E, STN1, UTP14C, BTBD16, PADI3, HSPG2, SLC16A6, HAUS6, VAMP5, MED22, GNA15, PEG10, ZNF200, HSD11B1L, TBCD, ACSL6, MC1R, CPNE5, ATP6V1C2, ANKRD2, FUT5, CENPE, GNG13, CLYBL, C20orf204, CCN3, LIPE, SLC1A3, TACSTD2, TIGD4, GRIN2B, GRP, TMEM79, KLF14, CD22, CD164L2, CYFIP2, GZF1, APOL3, C3orf80, PRR11, SLC7A2, RECK, SPATA12, LTB4R2, RAET1E, MUC12, RDM1, PODXL2, ZNF595, TRNP1, BCLAF1, MANEAL, PRDM1, PRXL2A, LY6D, PHOSPHO2, GADD45G, FKRP, TIPE1, ASIC3, ARHGAP19, RUMY4, GALNT13, TF, SELENON, CSRNP3, PCDH7, ZNF761, EVA1B, LOC127933115, PLA2R1, EMID1, FEZ1, KCTD11, CA2, VEPH1, RTN1, MFAP3, LOC128125822, CLDN23, SORCS2, EFEMP2, COX19, GXYLT1, BUB1, ZNF614, PIF1, RBM44, INKA2, SARDH, APOE, ARL6IP1, GK, MUC13, ADGRF4, KITLG, ZFAND2A, ZNF675, TSPAN2, PRKAR1B, TUBB2A, POTEF, DDIT4L, RASGRF1, CACNA2D1, RUMY3, ZSCAN5A, LOXL1, FAM53A, SMYD3, CDYL2, FBXW8, YPEL3, GPSM2, MMP10, PEX3, SH3RF3, KLRC2, TMEM91, CRISPLD2, COL11A1, CKMT1A, CARD14, POLR3G, TMX1, LCMT2, SLC9A2, KIF18A, TNK1, RSRP1, LTBP1, HECW1, WBP1, CASP9, GJA3, RAB42, DUSP2, SCUBE1, ODAD2, CPE, MMP19, HIF1A, CITED4, ADAMTS4, COLQ, DIRAS3, NIPA2, KCNN1, LRP1B, TMEM8B, AFAP1L2, PELI3, TOP2A, SAMD10, WDR45B, MAPK10, SHC3, ZNF37A, TMEM144, EXD3, GCLM, CTDP1, ZNF780A, CYP2A6, EXO5, MTURN, ANKAR, H2AC6, FMN1, PDE2A, TMEM201, HGD, ECM1, F5, TRPM2, PLIN2, LDOC1, RNASE1, RALGPS1, SKAP1, SUSD2, PALM3, KCTD7, CCNB1, LDLRAD2, CBX4, PROM2, FTCDNL1, NUP188, TNFRSF25, ARHGAP33, NSMCE3, MIX23, KCND1, TTLL3, P2RX7, C4A, DNAH6, NUTM2G, BAIAP2L2, IFT140, C14orf93, CKMT1B, ZNF430, ZNF587B, DES, CD72, DPT, PTCHD4, GPR176, HLA-DPB1, MED20, SUMF1, OSBPL5, SDCBP2, LOC102724560, UBAP1L, PRR19, ZNF567, SHPK, ANKRD37, B3GALT6, ST14, MSS51, SLC9A7, ZBTB20, PLAU, FAM20A, DOC2A, PSMC3IP, PDZD7, TRIM54, GPRIN3, SDHAF4, IFITM2, ACAD10, TMEM134, ABHD5, SYT5, NMI, TMPRSS11F, IFITM1, DISP2, TSKS, C4orf36, BTN3A3, CDK18, SYN2, CDHR5, TM4SF1, MROH7, ZSWIM3, AGT, CLSPN, IFIT1, SESN3, KRT7, AP3M2, QPRT, BMP6, CATSPERB, GPX4, HRNR, CFAP69, IFIT2, SLC6A12, TNNI1, TMEM42, NCAM1, FKBP7, TRIM73, MFAP1, PDLIM4, ZNF852, CACNG7, DGCR8, CTAGE9, SMIM10L2A, ABCA3, FBXO42, TXNIP, ALDH3A1, MMEL1, C2orf72, ZNF804A, STK38L, ZNF124, IL36G, MFNG, SLC1A2, MUC19, MYO15B, PFKFB4, PPP1R8, RASA4B, ZNF808, TMPRSS11E, ZNF764, CDC6, IQGAP2, CCDC85B, CCDC142, RPS10-NUDT3, CCDC47, PLCH2, CENPF, SACK1A, TROAP, CHN2, APOL1, ASB9, SGK2, ZNF776, AKR1B10, B3GALT1, GBP1, SPOCK3, TNFRSF9, SCN11A, SCNN1D, LOC400499, CRYGS, SOWAHC, PRR9, CREB3L3, KIF1A, AR, ACSBG1, ZWINT, MMP21, ADGRA2, PNMA5, OSTN, ZNF440, ZNF471, NR2E3, ARL14EPL, ACKR4, ARHGAP18, KRT6C, GRIP2, CACNA1I, SYCP2, PTGFR, PGAM1, MAT1A, MAN1C1, GABBR2, DMGDH, FABP6, GRIK4, UBA7, CD300C, SYNE1, HTD2, IFI27, ZDHHC18, AK7, MLH3, GCK, CCDC74B, MMP28, LATS1, SFN, NR4A3, CDH2, IRF9, FAM229B, ANXA9, XPA, IFIT3, SCT, PFKFB2, CHST5, ENPP3, SFXN2, CPM, PRPF4, COL6A1, TTLL11, DOCK11, RAD21L1, PCBP3, PRKG1, PPP2R5B, SHD, LPAR5, FTL, SYP, TFRC, ARMH1, DEPP1, KIAA0408, PRF1, COL11A2, BST2, ATP6V1G2, DLGAP1, NPIPB6, KIAA0586, DSC2, MRC1, XYLT1, SLC15A3, TSPAN7, AHSG, TP53I3, DENND2A, PLEKHN1, SERPINB2, LOC124909439, ZNF721, DRC7, EGLN3, TCF19, CD55, LHX2, HDAC3, ZNF502, ADAM11, CXCR1, RPS6KA6, GPX1, DIO3, NOVA2, ZNF816, TBC1D26, HIPK3, RNF157, RNF223, KLRC4, KCNQ1, IL1RAPL1, OLFML2B, TPMT, UBE2V2, CLDN14, ZNF701, DTL, SLC25A35, GDA, IFI6, SEMA3D, TICAM2, OVGP1, DYNC2H1, LRG1, CTSK, SULF2, CCR3, CISD2, MMP13, DSCC1, ANKRD22, CDH1, C16orf86, OXSR1, C11orf21, PPA2, TREX2, MCM3, ZNF165, TTLL6, UNC5A, LGALS9, TAF13, LDHC, UBE2S, CTAGE6, ST6GALNAC3, SAMD3, CDK15, CRHR1, EPHX2, XKRX, CASQ2, NSRP1, BEAN1, H3C6, STK36, TNNT2, ZNF141, ZBED8L, JAK3, MDC1, FOXA1, ZNF223, PELO, GAS7, CYP2U1, SPON2, PCYOX1L, MGAM, NMUR1, PAQR6, ZNF222, KCNE5, TMEM62, CHFR, LRRCC1, LIPG, FGFBP1, NEURL1B, SUSD4, CCND2, ZFP30, TIMP3, HLA-DQB2, NEGR1, ZNF85, ZNF100, DRC2, SLC16A4, ZNF136, CCK, KLHL41, GNRH1, ZNF273, ZNF547, FSCN2, CFAP52, EFNA4-EFNA3, CCDC78, DPYD, CTAGE4, TEX52, EGR2, EN1, PLAAT4, AGBL5, SLC7A10, CYP24A1, JPT2, VGF, SLC4A8, TDRD1, IFT122, CENPQ, BTBD19, ABCC9, DCBLD1, ITGAM, MANBA, TBATA, SERPINB8, TLR4, HMCN1, HOXD10, PARD3B, ZNF329, ACSS1, SARM1, NCAPD2, KBTBD8, FBLIM1, ZNF101, KLRK1, TRIM66, ZNF697, ZNF527, TEX14, S100A10, LRTM3, PBDC1, KRT34, RELL2, MN1, SBF2, CCT6B, AXL, WDR27, CNTN2, ITGA5, NEK2, SPDYE1, SLC9A9, DGKG, CACNA2D3, KPNA2, CA11, KCNK13, DHFR, MSH5, ABI3, CLDN11, NXPH1, RIPOR3, PTPRM, GRIN2C, LPAR6, UPRT, OASL, ZNF426, BGLAP, SLC2A9, SELENBP1, CSRP3, FAM194C, STMN3, CNTRL, PADI2, SYT1, QTGAL, ART5, BSCL2, CPS1, SCN4A, CYRIA, CCDC171, SAMD9, ZNHIT2, COMMD5, RLF, CPED1, TFPI2, ELN, SPATA9, ZNF468, MDGA1, SERHL2, SAMD13, ZNF724, CRYM, CTAGE8, DKK1, SFXN5, CCBE1, NUCKS1, ZNF708, FBXO4, TMT1A, TAGLN3, CHAC1, WDPCP, ALPK3, APOL6, PDE11A, DNAJC5G, CSF3, VPS33B, ADAMTS7, CKS2, SLCO1B3-SLCO1B7, NKPD1, GRM3, RUMY2, SLC25A45, TCEAL3, ETV1, DGAT2, GLT8D2, BCO1, ADIRF, BORCS8, HK2, FERRY3, GALE, VAT1L, POLD3, ZNF782, F2RL2, ZNF860, CYP2E1, SLC16A13, NT5DC4, TP53BP1, PCDHB3, ID3, GNB4, RNF144B, XAF1, NPAT, FAM227B, ZNF112, OBSL1, LST1, SNORC, AURKA, ADPRH, FAM120C, IKZF2, DSG3, FASTKD5, ESRRB, DEPTOR, TUBAL3, EDA, AKAP6, TBC1D5, CHAF1B, BLNK, SCNN1A, CLMP, IL10RA, DNAI7, ISY1-RAB43, HAPLN3, EFHC1, ITGB3, DPH6, VMA12, PAG1, GLYCTK, REP15, GARNL3, FGL2, KIF18B, PDE1A, SPATA31H1, MACO1, ACP3, OGDHL, STAC3, CDKN3, SEMA3E, KCNMA1, GGT7, MPZL3, IRS1, POC1A, WNT9A, COL7A1, TRHDE, CCDC107, ISCA1, LURAP1, RNF180, DNASE2B, TGM2, RIN2, ADAMTS13, MYLK, KIF20A, GP1BA, ACTRT3, GJB5, MAMDC4, MS4A15, GRIN3B, ENHO, SEC14L4, COL4A5, BCO2, RBM46, ALDH1A3, NXPE2, ADPRHL1, PLAA, PKD2, TAS2R4, BIRC5, WNT2B, ATM, BLZF1, ADAM28, GLA, TEN1, JPH2, YTHDC2, TRIM39-RPP21, SLC31A1, TRAPPC9, PDE3B, CATSPERZ, CADM1, EID3, HHAT, PTTG1, DBP, KCNJ13, C1orf87, CALCR, RYR3, PDCD1LG2, LRRC75A, CCDC39, THSD4, ADGRF1, SULT2B1, CXCL8, RGS6, SERPINA1, ZNF225, DUSP19, DRC8, CYP27A1, ILDR2, ADI1, PROB1, CUBN, SLC8A1, RASA4, BNIPL, D2HGDH, MPIG6B, SLC5A5, GINS3, MROH6, TEX9, LRRC39, AOAH, SLC1A1, TRAPPC2B, ADAMTS12, MXRA8, AOPEP, ZNF45, TMEM154, PCNA, WNT4, GABRR2, RDH16, TPST1, ADSS1, IL1B, SLC20A2, IL12A, ZNF292, ACP7, S100A4, RND1, SURF1, TNFRSF19, PLEKHB1, GALC, SMIM10L1, ZNF134, DYNLT4, IRAG1, CTF1, FRMPD2, TTC21A, TNFSF15, NAT1, SCART1, KCNJ12, ETFBKMT, AKR1C1, LCN2, FGF13, SOX4, TIE1, CSGALNACT2, PEDS1-UBE2V1, KIRREL3, PLA1A, GDF11, TKFC, CREM, TENM4, RAD51B, ZNF770, PSORS1C2, PKD1L2, UPK3B, GPR82, FOXD4L5, DECR1, MMP11, MOXD1, CCDC28B, MBD1, PRKCG, GYPC, EMC3, SLA2, LIN28A, SNX31, ATG16L2, ZNF239, CFAP74, IL11, FGD5, TMPRSS6, CDCA3, SCFD2, ETV2, ZNF615, ISL2, CHAF1A, SLC23A3, SPHK2, COL12A1, LTB, MARCHF4, PDE6B, COL26A1, CROT, GPAT3, POLE2, FOXD1, KRT37, IZUMO1, NAV2, SORL1, SNX32, TLR6, CIBAR2, IFITM10, EEF1AKMT1, ACKR5, FRMD8, RAB37, TRIOBP, BORA, FOXD4L1, RIIAD1, WNT8B, ACBD4, RAPGEF4, GPR143, IQGAP3, SREBF1, ZNF862, TRPV6, KRT6A, CCDC146, GPR173, HLA-DRB1, RCAN2, EIF4G3, HEPH, DNHD1, CLIP3, SPX, CCDC177, PDK1, GASK1B, IL33R, ZNF616, CLEC3B, MARCHF10, SUN2, CCNE2, CACNA1C, PLAT, SLC7A11, TIPIN, ZNF525, ZNF441, STARD13, ZNF92, NLRP5, DEPDC1, CNTN1, GINS2, ROBO4, FAH, RYBP, B3GALT9, ICAM5, SCIN, ANTXR2, ANK1, LIX1, ZNF189, CTHRC1, ZNF287, SIGLEC1, COL17A1, CIART, NNT, COCH, CEL, ZNF654, TRMO, SPATA6, NLGN3, CEBPA, CASP8AP2, GRIK5, FZD4, DSCAML1, KCNAB1, NFATC4, ENG, OLAH, ZNF423, CCDC40, KDR, ZNF799, KDM3A, CCNE1, SH2D3C, KPNA7, KCNJ2, ZNF530, NAT16, SDR42E1, SAT1, ATF7IP, TBC1D10C, MMRN2, KLK14, SALL4, ZNF528, NAGLU, TARBP1, RERG, SUGP2, MCM2, ZNF608, ZNF254, ABHD14A-ACY1, SLC16A8, NPHP1, SPDEF, FEN1, ODAD1, POLR3F, AMHR2, RAD51, ADCY4, LYRM2, LEMD1, ACSM3, CRMP1, SLC1A7, DKK3, BBS9, DNAAF11, ME3, SLCO1B1, E2F2, DHRS9, WDR76, TMC1, ANTXR1, DNAH2, ZNF416, DGLUCY, ZNF26, ADGRL2, BEND6, OPN3, MTHFS, AXIN2, MCM10, MAPK8IP2, ZNF845, CD74, ZNF578, SLCO4C1, BCAS2, ZNF350, SLC27A1, ZNF480, RSPO4, DLX1, NME9, SLIT1, FHIT, HPX, SIAE, TMEM170B, YPEL1, CR2, GSDMB, KRT23, SH3BGR, KCNJ14, IRF4, FER1L5, DDX60L, ARG2, ATP13A4, PSMC2, HOXC13, MTCL3, NREP, SERPINA5, CPN1, ST6GALNAC5, E2F1, LRGUK, OVCA2, GPR146, NR4A1, SPOCK1, NBEA, TACC3, MCM4, TCTA, WNT7A, PSRC1, TMEM132A, KIF14, SACK1H, ALDH1L2, IL37, ITGA3, MCM5, LCN12, BCAS3, IL32, SPEM1, MYLK4, DCAKD, TMEM125, ZNF425, PSMB9, ZNF611, INPP5D, DNM3, DZIP3, GAS6, ABCB6, ISG20, VWF, LRRC26, SMIM10L3, GPATCH3, SLC2A12, FLT3LG, STARD5, ZP3, KRT16, TGFBI, LRRC8D, ADAMTS6, TNNC1, USP53, FOXD4L3, PPFIBP2, RTL8B, ARHGAP20, ITGA2, DNPH1, CLDN2, PSME1, INTU, PEX11G, RBPJL, LEAP2, ZNF443, DPP4, IGSF9, CCDC191, UTP11, C1orf167, LINC02210-CRHR1, PIGW, NUDT17, HCAR1, SLC25A27, C1S, THBS4, PPP1R1B, C2CD5, ZMAT1, CFB, ACR, CTAGE15, BCL2L2-PABPN1, BCAT1, COLEC12, HENMT1, AMT, BACE1, OR7D2, ZNF28, USP1, SULT1A4, FAXDC2, ITPRIPL1, ZNF268, GAL3ST4, CHAC2, PPP4R4, CHMP6, ZNF248, PSMD12, CORIN, SLC25A13, LHPP, FIGN, GNB3, PDE5A, MTTP, NFASC, MYOF, APOBEC3G, ITGBL1, REPS2, PNPLA8, NLRC5, PHF24, IRX4, RYR1, TRAK2, SFMBT1, CORO6, SLC10A4, NTN4, ORC6, TMEM132B, LOC102723553, TAPBPL, ATP8A1, NRAP, GSTM3, EXO1, RNF227, NDUFC2-KCTD14, LY6K, STC1, ARHGAP30, CYB561D2, RNF170, BDH2, IQCH, SNCA, ENTREP2, TBR1, GFY, CLDN20, CENPA, DCST1, LSMEM1, NUDT6, CKAP5, ATP2A1, KLRG2, METTL25, PBX1, TBPL2, SAA2, NAA40, IMMP2L, HDGFL3, P4HA3, AP5M1, PCDHGB4, ITGB8, ADGRD1, CFAP57, BMP8B, CCDC121, DNER, ZNF48, RAB11FIP1, DDIAS, SCG2, ABCA1, SLC30A6, SYPL2, PCDHGB5, NTRK2, DRC1, WSCD1, OR13A1, PSMB8, SYNM, KCNB1, THBS3, MRGPRE, CPAMD8, C2orf78, NCMAP, ZNF559, NIPSNAP1, SYTL3, TRAPPC6A, FAM184A, ACRBP, KCNJ8, HSPA6

Column: ADVS-12-e17148-s002.xlsx-OVSC_genes_significantly_differ-gene_name
Genes (1727): CACNA2D1, PAK3, ZNF502, C1orf167, ZMAT1, CHADL, FGF13, KRT6C, CFAP69, TMPRSS13, HMMR, SCN11A, RASIP1, RND2, UTS2B, RIPOR3, NECTIN4, ZNF480, RABGAP1L, SCG2, SCARF2, AFAP1L2, CARMIL3, TACSTD2, FLT3LG, COL11A2, ARMCX5-GPRASP2, ATP8A1, GPX1, SYNM, DZANK1, EHF, IFT140, DCHS1, SPOCK1, SLPI, CDK5RAP3, GPR82, ARHGAP19, CITED4, TRNP1, KSR2, LRGUK, SEPTIN4, TPM2, CCT6B, GPR176, ARPC4-TTLL3, MYOF, ZNF862, PSMC2, PIGW, TTLL6, CRYZL2P-SEC16B, EDRF1, SLC25A45, BAMBI, RSPH1, GABBR2, LSMEM1, PRSS12, CDK18, TNNT2, TRPM2, PTMS, NMUR1, RALGPS1, PROB1, ELN, KCNJ12, SYN1, LTBP1, LRRC8D, DCAKD, TRIOBP, NEGR1, ADAMTS3, ADAMTS13, HAT1, RERG, SYN2, CPM, GAS7, DKK3, C14orf93, RUMY1, POLR3F, CHFR, LPAR6, HAUS6, HSPG2, RSRP1, SLC31A1, ZNF816, CAPN12, GCLC, ZSCAN5A, ALDH3A1, RAB26, TMEM154, SIGLEC1, GP5, ALPK3, GABRR2, ISCA1, TNXB, CRYM, CACNG7, ZCCHC12, KCNN3, NPAT, CISD2, RUMY4, ZNF799, NPB, BTBD19, CPS1, DEPTOR, DOCK11, NLGN3, ANKRD22, TGFBI, ENG, PAH, QTGAL, TGM2, DISP2, TRMO, ZNF845, LARGE1, VLDLR, SLC44A5, CHMP6, MYL2, TMEM91, HLA-DPB1, SLC16A6, RAPGEF4, ZNF324, SACK1D, AXIN2, RGS6, ANKRD2, MDGA1, CCNF, GRIN3B, KCTD7, PLAA, KLRK1, CYB561D2, GPR173, PRAF2, SUSD4, CEL, ZNF48, COLEC10, IL12A, ENTREP2, TCEAL3, FRRS1L, BIRC5, KLHL41, NBEA, LDLRAD2, OAS1, YTHDC2, SGK2, CSF3, ART5, ANK3, ACP3, DRC1, CHIC1, F2RL2, LYRM2, GRIP2, ACOT2, REC8, ZNF329, B3GALT9, ZNF559, SIK1, ALPK1, GBP1, LST1, LCAT, SALL4, GZF1, QPRT, IL33R, ARL6IP1, TMPRSS11F, WDR76, GGT7, RELL2, KCNJ14, SLC25A35, GRIN2C, ZNF165, RBM44, TMPRSS6, GRIK5, CREM, BLOC1S4, ESCO2, IFIT3, NCAM1, ZFP30, RHEBL1, PARP10, CROT, NXPH1, MIX23, FGFBP1, TM4SF1, ZNF808, EXTL1, CACNA2D3, GNB4, FSCN2, ZNF136, DHRS2, VEPH1, KITLG, CCDC57, TNFRSF13C, RPS6KA2, AURKC, DNPH1, ZNF567, HENMT1, SORCS2, LPAR5, TNNI1, LRRC4B, MMRN2, KIF1A, NRAP, ISL2, C4A, IKZF2, VPS33B, TRAK2, CKMT1B, SLC25A13, IRF9, E2F2, ASIC4, SLC2A12, SLC5A5, GPC3, FIGN, MUC13, RASSF4, EID3, FAM227B, ACP7, APOBEC3H, UPK3B, ADARB1, PGLYRP3, AR, CLDN20, KIAA0586, ADIRF, TAF13, RNASE1, BUB1, ACR, IFITM2, COPG2, PSORS1C2, FILIP1L, MCM10, OASL, GRIK4, AURKA, ARL14EPL, PADI3, RNF157, ADAMTSL4, ZNF615, SLC30A6, LINC02210-CRHR1, ZNF804A, HEY2, CPE, POLR3G, COCH, POTEF, PSMC4, SLC1A7, JPT2, APOBEC3D, ATP6V1G2, SDHAF4, MFNG, ADAMTS7, CR2, KLRC4, ZBED8L, ANKAR, SPON2, ZMPSTE24, ID1, H1-10, DPH6, THBS3, HDAC3, LRRCC1, DES, ALDH1A3, CIART, IQCH, CYP24A1, KRT38, FN1, CYP2U1, C3orf80, PKDCC, ISY1-RAB43, NXPE2, CENPE, TMEM170B, HYAL1, PRPH, ZNF189, SACK1H, SCIN, CYP4X1, AK8, ZNF425, C20orf204, TKFC, RNF223, TEX52, DIRAS3, FAM227A, BNIPL, SLC7A10, IFT122, CD22, KLRG2, TMEM132A, IFIT5, GVQW3, SLCO1B3-SLCO1B7, KCND1, GCLM, FKBP15, TTLL11, CTDP1, DNAH6, TRIM54, CFAP91, RHBDD3, CIT, CDH1, ADSS1, MED20, UTP14C, SLC6A12, ASB9, FKBP7, GSTM5, RNF144B, TF, TROAP, ARHGAP30, TNFRSF6B, CSRP3, ZNF134, CCDC85B, MCM2, GPSM2, ALDH1L2, WNT2B, FOXD1, ASPM, ST14, PER3, KRT34, CRYGS, PADI2, HCAR1, SUSD2, SAPCD1, ONECUT3, MUC2, UBA7, FASTKD5, MYO15B, SARM1, PRDM8, PLCH2, MAGIX, ZNF239, PALM3, F5, DSCC1, CCND2, RPAP2, DENND2A, CDH2, MYLK4, DSG3, GAL3ST4, NALCN, BCLAF1, PTCHD4, FER1L5, C2CD5, CYRIA, NUBPL, SLC15A2, FSBP, CTHRC1, PYROXD2, NAP1L3, ZNF493, ITGB3, NREP, PEX3, TMEM201, AGBL5, SH3RF3, POLE2, MGMT, CLYBL, FEZ1, COL4A5, TMEM62, GNA15, ZNHIT2, CLIP4, LHX2, C2orf72, LOC102724560, DEPP1, TAS2R5, TMT1A, TPCN1, ZNF654, SELENOP, PIGA, WNT8B, LGR6, KRT6A, ZNF770, DCBLD1, YPEL1, PNPLA8, GINS2, RIN2, PPP1R3C, NR4A1, GADD45G, TENM4, LATS1, SAXO5, TCERG1L, FERRY3, NFASC, SESN3, CASP9, MANEAL, CCDC39, NUP58, RSPO4, PCNA, KCNN1, RAB15, RAD51B, ROBO4, RCAN2, LOC124909439, RIMS1, TP53INP2, C3, SCUBE1, LRTM3, PPIF, PRKG1, CLDN23, EXO5, ITGB8, TMEM129, TSPAN7, CCNB2, CRISPLD2, ZNF101, ITGAM, TAS2R4, SLC16A8, ZNF28, ZDHHC18, BST2, CSGALNACT2, SEMA3D, FGL2, B3GALT1, FOXD4L5, COL6A1, PHKG1, CTAGE15, TRIM73, PIK3IP1, SLC9A9, PLEKHB1, P2RX7, PCDH7, SLC5A4, CD79B, DRC8, SEC16B, TIPE1, OSTN, GNG13, SLC5A3, ZWINT, BCO2, BLNK, ARMH1, TTC9, SYCP2, PODXL2, MEIOSIN, SYT5, IFITM10, CCDC74B, NTN5, SBF2, PRR15L, SLC15A3, IRX4, ATM, HBEGF, IRS1, RPS10-NUDT3, AP3M2, HHAT, WNT7A, PRRT2, OR7D2, TSPAN2, UTP11, CFAP100, ZNF248, SKAP1, TRIM66, SUN2, ZNF468, RASA4, SLC67A1, XYLT1, ERO1A, ENPP3, ME3, ABCC9, PROM2, GAL3ST1, ZNF273, DRC7, USP53, ZNF440, EBI3, ENKUR, RTL8B, PCCA, GALE, NSMCE3, EXD3, AKAP6, RND1, GINS3, GXYLT2, SURF1, LRRC26, CAPN6, ZNF75A, ZNF530, SLC23A3, LDOC1, ATG16L2, KRTAP4-2, GALNT9, ODAD2, SYK, LOC400499, PLA2R1, PCYOX1L, CALY, MTCL3, IGFN1, WNT4, TICAM2, ARC, HOXC13, TLR4, DNER, PTPRM, SPHK2, VMA12, CTAGE9, SLC9A2, GASK1B, TRPV1, HLA-DOB, MARCHF4, TMEM125, LRP1B, MYO7B, PAQR6, JAK3, SERPINA5, FAM20A, HIF1A, OXSR1, CKAP2, CSRNP1, ILDR2, GRP, CLIP3, BLZF1, CLEC11A, PSMD12, GPR137C, OLFML2B, FOXA1, ECM1, SESN2, TCTA, SEMA3E, COL4A6, TBC1D2, ZNF107, CBX4, GJB5, ZNF616, ITGA5, HTR1D, PAQR8, ZNF268, CXCR1, SAMD13, DNAAF11, DLGAP5, SDK1, RAB5IF, CHN2, FAH, MSH5, TSSK6, BORCS8, LY6D, JAM3, CPAMD8, SRGAP2, PDE11A, NAGLU, RFLNA, ZNF441, SULT1C2, SLIT1, ZNF85, ZNF124, ZNF416, ADCY4, IFIT1, GDF11, NPY1R, RUNDC3A, ZNF782, ARHGAP11A-SCG5, CDHR5, HMGA1, ZNF426, INCENP, NR2F2, TFRC, PKD2, ETV2, ZNF471, PGAM1, OVCA2, OVGP1, SLC2A9, ZSWIM3, C1QL1, FZD4, THBS4, ARHGAP18, CEBPA, STK38L, KCNJ2, THSD4, ADPRHL1, SCART1, ST6GALNAC3, ETFBKMT, CTAGE8, CCDC107, CCND1, ZNF669, FBXO4, NAT1, ADI1, SLC1A2, XRCC2, ZNF470, CRMP1, ZNF141, EIF4A3, AKR1C1, CUBN, BCAS3, ROPN1B, LHPP, ITGA3, AOC3, DLX1, MFAP3, MBD1, BIRC3, SLC8A1, SLC16A4, GRIN2B, EXOC4, PIF1, CCL5, DUSP19, KCNH3, SYTL3, FGD5, PRXL2A, IL11, TNFRSF9, CCDC47, COL12A1, NIPSNAP1, TAGLN3, SULT2B1, SKA1, STARD13, MMP28, CORO6, NR2E3, ZNF587B, CA11, ITGBL1, PRR11, IL10RA, BACC1, DTNA, TEN1, USP1, WDR27, ID3, RYBP, PTGFR, GK, DPYD, AMBP, LCN2, CRHR1, KCTD5, TPST1, CREB3L3, DDIT4L, PDE3B, EPHX2, KDM3A, DZIP3, INTU, LMF1, MMP21, PSRC1, BEND6, NUP188, DPP4, CHST5, BEAN1, ACSS1, KCNK13, KCNMA1, EBF2, UNC13A, UBAP1L, SLC16A13, LYPD3, CNTRL, PDK1, ZNF287, PPP1R1B, ZNF595, CTSK, ITGA2, CKAP5, SDCBP2, TMEM132B, CHAF1A, SSC5D, COL11A1, WDPCP, KIRREL3, CIMAP2, TPMT, IFI6, SNX31, CMYA5, PDPK1, SMIM10L1, CNTN1, FRY, HK2, ZNF430, TDG, CYP4F2, MCM3, ADGRA2, FAM194C, SORL1, P4HA3, COL7A1, SAA2, CYP4F12, SDR42E1, MRC1, ZNF780A, MAP2K6, MED22, LOC102723553, NEURL1B, SOWAHC, TMEM178A, CPNE5, MANBA, ZNF443, MACO1, EN1, MTHFS, DLGAP1, KPNA7, APOL3, REPS2, PELI3, ANKRD24, KCNG2, TIGD4, CADM1, TBPL2, TSC22D2, ACBD7, SERPINB8, EDA, LCMT2, H2AC6, AHSG, KCNB1, SYPL2, OR10H1, CFAP57, ADAM11, NAV2, TMEM8B, PRR19, GRIA4, NCMAP, PEG10, ADAMTS12, RAPGEF2, AXL, NIPA2, BMP8B, CSF2, TMPRSS4, CLDN1, PBX1, DHRS9, AGT, C1S, NCAPD2, METTL25, ZNF41, ZNF200, IRF4, ZP3, RAB37, MC1R, ZNF761, MAMDC4, H6PD, MMP11, GPR146, SLC25A27, PLAU, CYP2D7, ENHO, ZNF180, EXO1, CLDN5, E2F1, CKMT1A, ZNF776, CLDN11, OBSL1, KCNQ1, PPA2, DUSP2, LIN28A, ADAMTS4, CLDN14, BEST1, ZNF675, ZNF432, NUDT6, STEAP1B, NUTM2G, DYNLT4, SLCO4C1, BACE1, C11orf68, RAD51, CFH, COLQ, SFXN2, SH3BGR, PDE6B, ST6GALNAC5, SLC20A2, ICAM5, NPHP1, HYPK, C1orf87, SPATA12, KLHL4, WSB1, MLH3, APEH, HEPH, CYP2E1, PDLIM4, DGAT2, SPATC1L, AOAH, PCDHAC1, WDR45B, DKK1, ZNF283, CD72, CD74, MXD3, FBLIM1, ABI3, BCAT1, SAT1, SNCA, NT5M, MS4A15, SHC2, IFNE, HMCN1, HLA-DQB1, ZNF100, INPP5D, LOC128125822, DGKG, XKRX, ABCA12, ZNF721, RTN1, PSMB9, ZMYND12, ZNF578, LGALS9, IFT70A, SOCS3, TRIM39-RPP21, ARHGAP33, CCNE2, BBS9, LRRC75A, SHPK, SHD, BGLAP, HLA-DPA1, CHAC2, MFSD2A, SLC7A11, ZNF225, HPS6, WBP1, RIIAD1, NKPD1, REP15, RDH16, CDK15, SMIM10L2A, AK7, FEN1, CDH5, ACKR4, B3GAT2, KCNK3, SFXN5, POLD3, CPN1, ADGRD1, ALPK2, MASTL, EIF5, SUMF1, KCNJ8, MAP4K1, DLL4, DNM3, IFITM1, GALNT13, HLA-DQA1, ANK1, EDA2R, ENPP2, SREK1IP1, FHIT, NFATC4, ZNF764, LAMC3, S100A5, AMT, SYP, WNT9A, VMAC, FMN1, CTAGE6, GARNL3, ANTXR2, CXCL8, DSC2, ABCA3, C16orf86, MDC1, CCR3, VGF, HSPA6, SUGP2, ODAD1, PSME1, ZNF223, ALPL, S100A4, PGBD5, GRM3, CNTN2, PID1, MTURN, NTNG1, TCEAL1, GLA, ABCG1, TRAPPC9, PLAT, GPRIN3, ARHGAP20, DYRK1B, KCTD11, C4B, IL1RAPL1, GSTM3, SEZ6, HTD2, MSS51, CLEC3B, CCDC146, CALCR, AOPEP, ACAD10, DDX60L, KRT16, ANTXR1, TIPIN, FUT5, UBE2S, TEX14, RUMY2, GP1BA, TP53I3, CD164L2, TRPV6, KLK14, XPA, NLRP5, FKRP, C4orf36, ACBD4, KIF17, ADGRF4, GALC, WNT5B, FBXW8, NAA40, D2HGDH, LURAP1, STN1, TMEM144, MPZL3, DNASE2B, NUCKS1, XAF1, GNRH1, EFHC1, TMEM134, TBATA, WWC3, FAXDC2, SLCO1A2, MTTP, TTC21A, PHOSPHO2, CNGA4, KCNE5, NSRP1, ZNF26, FABP6, CSRNP3, DPT, TMPRSS11E, BORA, PDE1A, KRT7, UBL4B, RYR1, MMP10, SAMD3, PLIN2, GLT8D2, SOX4, AMY2B, PFKFB2, FXYD3, ZNF292, DTL, C2orf78, GJA3, TNFSF15, PEX11G, CCDC177, PCED1B, CDYL2, HGD, NDUFC2-KCTD14, E2F7, CCDC28B, CTAGE4, GSDMB, SPATA6, PCDHB3, AKR1B10, LEAP2, CASQ2, MFAP1, SMIM10L3, ZNF611, RAB11FIP1, FNDC1, PLAAT4, ADGRL2, IL32, CYP27A1, ANXA9, HAPLN2, ANKRD37, RECK, VAT1L, HLA-DQB2, SULF2, TUBAL3, PNMA5, SLC27A1, ATP2A1, CHPF2, SLC10A4, MTERF3, PLK1, LANCL2, LEMD1, PCDHGB5, GRK7, CARD14, SIAE, PGBD2, IZUMO1, CENPA, CCBE1, GLIS1, LIX1, HDGFL3, SEC14L4, RNF180, IFI27, GAS6, NGEF, TCF19, SCNN1D, KIF18A, KIF26B, HS6ST3, CCDC121, CDC25B, FRMD4A, NAT16, EFEMP2, DSCAML1, NME9, TIRAP, ZNF860, CCDC74A, KRT37, SELENBP1, DCST2, NTN4, EIF4G3, EGR3, SPATA9, NLRC5, TNNC1, TRHDE, KCNAB1, TBCD, SREBF1, SYNPO, GXYLT1, DMGDH, DNAH2, COL17A1, LDHC, C11orf21, MSRB1, GAMT, SAMD9L, ZNF701, NT5DC4, ACSL6, TAPBPL, TBC1D5, CD55, PRPF4, FAM53A, YJEFN3, DRD1, ZNF614, MOXD1, CACNA1C, RASA4B, AMHR2, RAET1E, RBM46, INHBA, CTF1, MAT1A, COLEC12, TOP2A, VWF, MPIG6B, B3GALT6, F10, H3C6, FTL, SMYD3, ADAM12, ZNF14, GFY, JPH2, MUC19, CFAP74, MCM4, ACTRT3, ESRRB, IMMP2L, ZNF45, LGSN, BMP8A, OGDHL, HLA-DRB1, SIRPA, EVA1B, CDC6, INKA2, RNF170, ABHD5, DECR1, CACNA1G, ASIC3, FAM184A, SPATA31H1, PPP2R5B, HRG, ZNF423, TUBA4A, KLRC2, BCAS2, PDZRN3, ACRBP, SNED1, NNT, RBPJL, LASP1NB, DRD4, NMI, SYNE1, CLDN2, MAPK7, RDM1, USP37, TTLL3, MRGPRE, FGF5, ZFAND2A, SPDYE1, MAPK8IP2, BTBD16, CDC25A, RAB27B, S100A10, MUC12, EEF1AKMT1, CCK, OSBPL5, HMOX1, CENPK, ORC6, EGR2, GALNT15, TFPI2, ADGRF1, LOC127933115, SAMD4A, RLF, SNX32, KCNJ13, LCN12, DYNC2H1, SACK1E, PPM1H, SLC7A2, TREX2, HOXD10, YBX2, PPP1R8, DCST1, MROH6, ADAM28, FCGRT, CPQ, TMX1, DBP, STON1, ETV1, FAM111B, PRR9, PCBP3, TRAPPC6A, ZNF254, APOBEC3G, CHAC1, TUBB2A, SCG5, PLAC1, APOLD1, TMEM42, PCDHGB4, DHFR, ZNF222, TLR6, ACSM3, CCN3, PLA2G4C, HRNR, GPM6A, STARD5, ARHGEF9, PRR20G, RASSF6, GSTM2, SPTBN4, EGLN3, PRDM1, RAB32, LTB, ZNF852, FRMPD2, KDR, NTRK2, SARDH, APOL6, ITGA7, TXNIP, CDKN3, KLF14, NAA60, TEX9, BAIAP2L2, LY6K, HYI, TLL2, PRKAR1B, BEX4, APBA1, PTGIR, CAPS, COX19, SERPINA1, PPFIBP2, CRYAB, PLOD2, TNFRSF25, SELL, LOXL4, DDIAS, ATP13A4, SLA2, CYFIP2, CYP46A1, DOC2A, PEDS1-UBE2V1, RYR3, G0S2, TRPV2, VEGFC, PBDC1, SHC3, ZNF529, ZNF613, EPPK1, TNFRSF19, ALDH3B1, RASGRF1, RUFY4, CCDC142, CIMAP3, PPP4R4, MYLK, SPDEF, HSD11B1L, FOXD4L1, MYRIP, CCNE1, PSMB8, SLC9A7, SCN4A, FTCDNL1, ABCA1, BCAM, CBR1, CYP2A6, IL1B, PTTG1, MMP13, CPED1, IL6R, DNM1, KLRD1, ABCB6, CFAP300, PLA1A, ZBTB20, GDA, ALDH6A1, DRC2, LRRC8C, HIPK3, MROH7, LIPG, FBXO10, CA2, TLR5, BCO1, TSKS, SLCO1B1, MARCHF10, RNF227, TBC1D26, ZNF525, ARG2, TARBP1, CFB, OR13A1, WDCP, GPAT3, IRAG1, PHF24, KBTBD8, SPEM1, ALDH4A1, APOL1, PRF1, SFN, NOVA2, WSCD1, CLMP, CCDC40, LIPE, EFNB2, NAALADL1, LOXL1, MMEL1, COMMD5, HPX, PDCD1LG2, FHAD1, ALG5, MRPL1, IQGAP3, TDRD1, KPNA2, APOE, ZNF37A, CIBAR2, ZNF708, CATSPERB, FAM229B, ZNF528, RAB42, IL36G, MGAM, MAPK15, LRRC39, DIO3, AP5M1, MCM5, FOXD4, ABHD14A-ACY1, SCT, DHRS13, FBXL3, ZNF350, DCLRE1B, SLC5A1, ALOX5, HDAC9, SLC10A5, TRAPPC2B, ZNF608, SULT1A4, LRG1, ZNF112, MMP19, RASL11A, MAN1C1, ATF7IP, TAFA3, SPOCK3, IFIT2, CENPF, SLC4A8, DNAI7, TACC3, RPS6KA6, SERHL2, UPRT, LOC124903317, EGLN1, ADAMTS6, YPEL3, GYPC, VAMP5, SCNN1A, PELO, STAC3, NODAL, CLSPN, ADPRH, RAD21L1, DGCR8, TIE1, KCTD16, DTX1, ZNF92, AIG1, PDZD7, CENPQ, CREG2, HAPLN3, SAMD10, LAIR1, CKS2, BCL2L2-PABPN1, CNRIP1, FBXO42, CATSPERZ, KIAA0408, PRKCG, SPATA46, ZNF527, OLAH, PDE5A, GPATCH3, BTN3A3, CACNA1I, TMEM269, CCNB1, ATP6V1C2, CCDC171, ACTA2, WDR86, PLEKHN1, DEPDC1, GPR143, RBBP5, GDNF, ACSBG1, UBALD2, FAM120C, ATP4A, DNAJC5G, PKD1L2, STRC, OPN3, FGGY, TP53BP1, CFAP52, MXRA8, MAPK10, HLF, UNC79, C1QTNF12, TXNDC15, ZNF547, ITPRIPL1, COL26A1, ISG20, FUBP1, SAMD9, CCDC191, ZNF235, KRT23, SOX18, CCDC78, BDH2, SELENON, IQGAP2, ARHGAP29, ATRNL1, MREG, STMN3, IGIP, MARCHF1, SYT1, IGSF11, ZNF469, CADPS2, POFUT4, OR51B6, FGF17, SERPINB2, PAG1, PARD3B, KIF20A, TBR1, FBXL7, SACK1A, EMID1, CDCA3, STC1, TMEM79, SERPINE1, GCK, ZNF697, ACKR5, PSMC3IP, SLC1A1, LTB4R2, TNK1, SCFD2, RUMY3, FRMD8, ZEB2, SLC1A3, UBE2V2, NIPSNAP3A, SPRR2D, KIF18B, CHAF1B, TLN2, PDE2A, IL37, KIF14, STK36, EFNA4-EFNA3, NR4A3, IGSF9, TBC1D10C, SH2D3C, TTC6, DNHD1, CFAP184, HECW1, NPIPB6, PRDM12, DGLUCY, SPX, DNAJC9, RORC, ITGAX, TIMP3, BMP6, BSCL2, NEK2, GAS2L3, ZNF724, EPHX4, RBAK, SNORC, MN1, UNC5A, PFKFB4, CD300C, GLYCTK, GNB3, NUDT17, CORIN, CASP8AP2, POC1A, RPA4, FOXD4L3, SFMBT1, TMC1, EMC3
